Paper: PMC6593379
Source: Rummagene, which extracts columns of genes from supplementary tables. Genes are given as human symbols even where the study used another organism, and not in the table's order.

Column: FSN3-7-2159.nxml--Gene
Caption: out using specific primers. The specific forward and reverse primers are shown in Table **1**  Primer sequences used in semi‐quantitative RT‐PCRβ‐ActinG6PaseSOCSPEPCKCHOPSpiced Xbp‐1GRP78
Genes (5): CISH HSPA5 DDIT3 PCK2 G6PC1
